Paper: PMC12750658
Gene lists read by software from the paper's tables and supplementary files (Rummagene). Names were converted to human gene symbols, whatever the organism studied; row order is not kept.

Column: 40001_2025_Article_3566.nxml-Table_2-Gene
Genes (5): ACTB, TAS1R1, TAS1R2, TAS1R3, TRPM5
